Paper: PMC8217544 (part 2 of 3)
Gene lists read by software from the paper's tables and supplementary files (Rummagene). Names were converted to human gene symbols, whatever the organism studied; row order is not kept.

Column: 41598_2021_91846_MOESM37_ESM.xlsx-Sheet1-180_common_elements_in_PN_Aldinger_PN_reclustered_and_PN_Carter
Caption: Supplementary Information 37
Genes (180): AATF, ABCC5, ABHD12, ABR, ACACA, ACTR3, ACVR2A, AGK, AMN1, ANAPC5, ANKS3, AP1AR, AP3B2, ARHGAP12, ARHGEF7, ARL8B, ARNT2, ASH1L, ATAD1, ATL1, ATP6V0A1, ATP6V1A, ATP6V1C1, ATXN10, ATXN2L, BIRC6, BTBD10, CAMTA1, CAPN2, CAPN7, CCDC91, CCDC92, CCNT2, CEP70, CERS5, CHCHD6, CHN2, CLK4, CLTC, COG6, CRY1, CUL2, DHX29, DHX57, DLGAP1, DLGAP4, DNAJB14, DNM1L, DOCK7, DYNC1I2, DYNC1LI1, EML1, EPC1, EPS15L1, ERC2, EXOC1, EXOC2, EXOC5, EXOC6B, FAM110B, FAM168B, FAM3C, FBRSL1, FBXL5, FOXP1, G3BP2, GDAP1, GFOD2, GFPT1, GGT7, GIGYF2, GIT2, GLMN, GOPC, HPCAL1, IFNAR1, INO80D, INPP5F, IP6K1, KAT6B, KIF1A, KIF3A, KIF5A, KIFAP3, KLHL7, KPNA1, KRIT1, LANCL2, LASP1, LRRC49, LRRFIP1, LYPD1, MACROD2, MAP2K4, MAP7D1, MAPK8IP3, MAPK9, MAPRE2, MARCHF7, MAU2, MECP2, MEF2C, MFSD11, MGAT5, MGRN1, MTMR6, MTX2, NAPG, NARF, NDRG4, NDUFAF2, NEFM, NRG1, NRP2, NT5C2, NUDCD3, PAFAH1B1, PAK1, PCF11, PDHX, PLEKHA1, PRKAR1B, PRKRIP1, PRPF40B, PRRC2C, PSD, PSPC1, RAB10, RAB3C, RABEP1, RBM5, RC3H2, RIMKLB, RSPRY1, SCMH1, SEC31A, SGK1, SHOC2, SIN3B, SLC30A9, SLC37A3, SLC49A4, SLC6A15, SNAPC3, SNX27, SNX4, SPOCK1, SPPL2B, SRPK2, SS18L1, STRIP1, STX8, SUSD4, TBC1D23, TES, TIA1, TMCC1, TMEM161B, TNFRSF21, TRAPPC9, TRIP12, TTC13, UBE2D1, UBE2G1, UBE2K, UBE3A, UBXN2A, UGCG, USP4, VLDLR, VMP1, VPS36, VPS45, VPS53, VTA1, WDR47, YWHAG, YWHAZ, ZFP30, ZFP90

Column: 41598_2021_91846_MOESM18_ESM.csv--Unnamed_0
Caption: Supplementary Information 18
Genes (44): ANXA1, APOE, ARC, ARF4, BEX1, CCN1, CNTNAP2, CXCL14, DCN, FABP7, FADS1, FDFT1, FXYD1, GADD45A, GAP43, GEM, GPNMB, HERPUD1, HMGCS1, IDI1, IGF1, IGFBP5, IGFBP7, INSIG1, MAP1B, MARCKS, MLLT11, MSMO1, MT-ND5, MVD, NEFM, PHACTR2, PTN, RSPO2, S100A10, SCD, SOX4, STMN2, TNFRSF12A, TRIP6, TTR, TTYH1, TUBB2B, TXNIP

Column: 41598_2021_91846_MOESM5_ESM.csv--Unnamed_0
Caption: Supplementary Information 5
Genes (137): ADISSP, AKAP9, AKR1B1, ALDOA, ANXA1, AP1S2, APLP2, APMAP, ATP1A2, ATP6V0B, BAIAP2, BEX2, BOC, CA2, CAV1, CCNB1, CD99, CELF4, CENPW, CISD2, CKS1B, CKS2, CLNS1A, CTNNB1, CXCL14, CXCR4, DCX, DDIT3, DDIT4, DRAXIN, EDNRB, EFNB1, ELAVL4, EMX2, ENO1, FABP7, FGFR1, FKBP1A, FOLR1, FTL, GADD45A, GDF10, GNAI2, GNG3, GPM6B, GSN, GYPC, H4C3, HMGB2, HTR2C, ID2, IGFBP7, INA, JAM2, KPNA2, KRT18, MAD2L1, MAPK10, MAPT, MASP1, MDFI, MDK, MEIS1, MGST1, NDFIP1, NEFL, NEFM, NES, NEUROD1, NFIB, NME4, NQO1, NRN1, NSG2, NTM, NTRK2, OCIAD2, OLFML1, PAX3, PCP4, PDLIM3, PDLIM7, PEA15, PFN2, PGRMC1, PHGDH, PKM, PLP1, PPP1R15A, PPT1, PRNP, PSAT1, PTGDS, PTN, QKI, RAB3A, RBP1, RFX4, RPS19, RTN1, SERF2, SERPINF1, SEZ6L2, SFRP2, SH3BGRL, SH3BGRL3, SLC3A2, SMC4, SNAP25, SNRPN, SOX2, SOX4, SPINT2, SQSTM1, SSTR2, STMN2, SULF1, SYT1, TCF7L2, TERF2IP, TGIF1, TLCD3B, TLE1, TMEM123, TMEM47, TOP2A, TRPM3, TSPAN13, TTR, TTYH1, TUBB4B, UBE2C, UBE2T, VAMP2, VCAM1, VIM, ZFP36L1

Column: 41598_2021_91846_MOESM23_ESM.csv--Unnamed_0
Caption: Supplementary Information 23
Genes (65): ARL4D, ATP1B1, ATRX, CACNG3, CKB, CLU, CNTN2, CRABP1, DCX, DNER, EBF1, ENO2, GAD2, GAP43, GNG3, HSPA5, IFITM3, ITM2C, JUN, KCNG1, KLC1, MAB21L1, MEIS2, MEST, MGP, MT-ATP6, MT-CO1, MT-CO2, MT-CO3, MT-CYB, MT-ND1, MT-ND3, MT-ND4, NASP, NCAM1, NFIA, NHLH2, NNAT, NPY, NR2F1, NREP, NSG2, PCDH9, PCLAF, PDPN, PEG10, PMCH, PTPRS, RGMB, ROBO3, RTN1, RUNX1T1, SORBS2, SOX11, SOX4, SPARCL1, SPINT2, STMN2, STMN4, SYT1, TAC3, THSD7A, TTR, WSB1, ZFP36L1

Column: 41598_2021_91846_MOESM6_ESM.csv--Unnamed_0
Caption: Supplementary Information 6
Genes (250): ACAT2, ACYP1, AKAP9, ANP32B, ANP32E, ARL6IP6, ASF1B, ATAD2, AURKB, BARD1, BAZ1A, BIRC5, BRCA1, BTG3, BUB3, C21orf58, CA2, CARHSP1, CBX5, CCNA2, CCNB2, CCNE2, CDC45, CDC6, CDCA3, CDCA4, CDCA5, CDCA7, CDK1, CDK2, CDK4, CDKN3, CENPF, CENPH, CENPK, CENPM, CENPN, CENPU, CENPW, CHAF1A, CHAF1B, CHEK1, CKAP2, CKB, CKS1B, CKS2, CLSPN, CMC2, CRYAB, CSE1L, CSRP2, CTNNAL1, CTPS1, CXCL14, DAXX, DEK, DHFR, DNAJC9, DNMT1, DTL, DTYMK, DUT, DYNC2I2, EIF4A2, EIF4A3, EIF4EBP1, EXOSC8, EXOSC9, EZH2, FANCD2, FANCI, FBXO5, FDPS, FEN1, FOXM1, FUS, GAPDH, GGCT, GINS2, GINS4, GLO1, GMNN, GTSE1, H2AX, H2AZ1, H2AZ2, H4C3, HAT1, HAUS1, HDAC2, HELLS, HIRIP3, HJURP, HMGB1, HMGB2, HMGN2, HNRNPA0, HNRNPA2B1, HNRNPD, HNRNPDL, HSPA5, ID1, IDH2, IFT25, IGFBP5, IGFBP7, ITM2B, KIF22, KIFC1, KPNB1, LIG1, LRR1, LSM3, LSM4, MACROH2A1, MAD2L1, MAD2L2, MCM10, MCM2, MCM3, MCM4, MCM5, MCM6, MCM7, MELK, MFGE8, MKI67, MMS22L, MND1, MT-CO1, MT-CO3, MT-CYB, MT-ND3, MTHFD1, MTHFD2, MXD3, NAP1L1, NASP, NCAPG, NDC80, NME4, NSG2, NUCKS1, NUDT1, NUF2, NUSAP1, ORC6, PAICS, PARP1, PBK, PCLAF, PCNA, PCP4, PHGDH, PIMREG, PIN1, PKMYT1, PMAIP1, POC1A, POLA2, POLD3, PPIA, PRC1, PRIM1, PSAT1, PSMC3, PSMC3IP, PTGDS, PTTG1, PXMP2, RACGAP1, RAD51, RAD51AP1, RAD54L, RALY, RAN, RANBP1, RBBP4, RBBP7, RDX, RFC2, RFC3, RFC4, RFC5, RNASEH2A, RPA1, RPA2, RPA3, RRM1, RRM2, RTN1, SAE1, SERPINF1, SGO1, SHMT2, SIVA1, SKA2, SKA3, SMC2, SMC3, SMC4, SNRNP25, SNRNP40, SNRPB, SNRPD1, SPARCL1, SPC25, SPINT2, SRSF1, SRSF10, SRSF2, SRSF3, SRSF7, SSRP1, STMN2, STMN4, SVIP, SYNE2, TACC3, TK1, TMEM106C, TMEM205, TMEM237, TMEM97, TMPO, TMSB15A, TOP2A, TPI1, TPM4, TPX2, TTR, TUBA1B, TUBB, TUBB4B, TUBB6, TUBG1, TYMS, UBA2, UBE2C, UBE2I, UBE2S, UBE2T, UHRF1, UQCRB, USP1, VRK1, XRCC5, XRCC6, YEATS4, ZWINT

Column: 41598_2021_91846_MOESM2_ESM.csv--Unnamed_0
Caption: Supplementary Information 2
Genes (500): ACAT2, ACOT7, ACTB, ACTG1, ACTR1A, ADGRG1, ADRM1, ANAPC11, ANXA6, AP1S1, APLP1, APLP2, ARL6IP1, ARPC2, ARPC5, ARPP19, ASNS, ATAT1, ATF4, ATF5, ATL1, ATP11C, ATP1A3, ATP1B1, ATP6V1F, ATP6V1G2, ATXN10, AUTS2, BASP1, BCAM, BCAS2, BCHE, BEX1, BEX3, BIRC5, BMERB1, BMP7, BNIP3L, BRD3, BTF3L4, BUB3, BZW1, C12orf57, CALM1, CALM2, CALM3, CAP1, CAPRIN1, CARS1, CBX1, CCDC112, CCDC90B, CCNB1, CCNB2, CCNI, CCT2, CCT5, CCT8, CD164, CD200, CD24, CD63, CDC20, CDC42, CDK1, CDKN2D, CELF1, CELF3, CELF4, CELF5, CENPF, CENPW, CEP15, CEP170, CFAP20, CFL1, CHD7, CKB, CKS2, CNTNAP2, COL2A1, CORO1C, CRABP1, CRABP2, CRMP1, CRTAP, CTNNAL1, CWC27, CXCL14, CXCR4, CYTH2, DAAM1, DBN1, DCTN2, DCTN3, DCX, DDAH2, DDIT3, DDIT4, DDIT4L, DDX24, DDX39A, DEK, DGUOK, DHX36, DLK1, DNAJA1, DNAJB6, DNAJC12, DNAJC8, DPYSL2, DPYSL3, DPYSL4, DRAXIN, DTD1, DYNC1H1, DYNC1I2, DYNC1LI2, DYNLL1, DYNLRB1, DYNLT1, DYNLT2B, EEF1B2, EIF1, EIF1B, EIF2S2, EIF4A1, EIF4A3, EIF4EBP1, EIF5, ELAVL3, ELAVL4, ELOC, EMX2, ENAH, ENC1, ENO2, ERH, ESD, EWSR1, FABP7, FDFT1, FDPS, FEZ1, FGFR2, FHL1, FKBP10, FKBP3, FNBP1L, FUS, FXYD6, GABARAPL2, GADD45G, GALNT10, GAP43, GDAP1, GDAP1L1, GDI1, GLB1, GNAI3, GNAO1, GNG3, GPC2, GPM6B, GRM8, GRN, GSTA4, GTF2A2, GYPC, H2AZ1, H2AZ2, H3-3A, H3-3B, H4C3, HDAC2, HERPUD1, HES6, HIGD2A, HIKESHI, HMGA1, HMGB1, HMGB2, HMGB3, HMGCS1, HMGN1, HMGN2, HNRNPA0, HNRNPA2B1, HNRNPC, HNRNPDL, HNRNPH3, HNRNPK, HNRNPM, HNRNPR, HSP90AA1, HSPB1, HTR2C, ID1, IDI1, IFRD1, IGF1, ILF2, INA, IP6K2, ITM2B, JPT1, KCNJ13, KIF3A, KIF5B, KIF5C, KLC1, KLF7, KLHDC8B, KPNA2, KRT18, KRT8, LHX9, LSM3, LSM7, LY6E, MACROH2A1, MACROH2A2, MAD2L1, MAGEF1, MAP1A, MAP1B, MAP1LC3B, MAP2, MAP4, MAPK10, MAPK8, MAPRE1, MAPT, MARCKS, MARCKSL1, MASP1, MCM7, MEAF6, MEX3A, MFAP2, MGST1, MKI67, MLLT11, MMADHC, MMD, MOB4, MORF4L2, MRPL51, MRPS6, MT-ATP6, MT-CO1, MT-CO2, MT-CO3, MT-CYB, MT-ND1, MT-ND2, MT-ND3, MT-ND4, NAP1L4, NASP, NBDY, NCAM1, NEFL, NES, NEUROD1, NFIB, NHLH1, NME1, NNAT, NONO, NOP56, NOVA1, NPC2, NR2F1, NREP, NRXN1, NSD3, NSG1, NSG2, NTM, NUCKS1, NUDC, NUDT3, NUP93, NUSAP1, OAZ1, OLA1, OTX2, PA2G4, PAFAH1B3, PAIP2, PAK3, PARP1, PAX6, PBK, PBX1, PCBD1, PCP4, PDLIM2, PEA15, PFDN2, PFDN4, PFN2, PGM2L1, PJA1, PLK1, PLK2, PLP1, PMCH, PODXL2, POLR2G, POLR2K, POMP, PPA1, PPP1R15A, PPP1R7, PPP2CA, PPP2R1A, PRDX6, PRRC2C, PSAT1, PSMA4, PSMA7, PSMB2, PSMB6, PSMC3, PSMD13, PSMD14, PSMD4, PTGES3, PTHLH, PTMA, PTN, PTP4A1, PTTG1, RAB10, RAB3A, RAB6A, RAN, RANBP1, RBFOX2, RBM8A, RBX1, RCN2, RFX4, RGS17, RHEB, RND3, RO60, RPAIN, RPL13A, RPL18A, RPL23, RPL23A, RPL41, RPL7A, RPL7L1, RPL8, RPLP1, RPS12, RPS14, RPS28, RPS4X, RPS6, RSF1, RSL24D1, RSRC2, RTF1, RTN1, RTN3, RTN4, RUFY3, RUNX1T1, S100A13, SAT1, SCG2, SCG3, SCRG1, SEC11A, SEC11C, SELENOM, SERF2, SERINC5, SERPINF1, SERPINH1, SF3B2, SF3B6, SH3BGRL3, SHMT2, SKA2, SLC38A1, SLC5A3, SLC5A6, SLC9D1, SMARCA4, SMARCB1, SMC3, SMC4, SMIM14, SNAP25, SNRPB2, SNRPD1, SNRPF, SOX11, SOX4, SPARC, SRGAP3, SRP9, SRPK2, SRSF10, SRSF11, SRSF2, SRSF3, SRSF7, SSRP1, STARD3NL, STIM2, STMN1, STMN2, STMN4, STX12, STXBP1, SULF1, SUMO2, SVBP, SYPL1, SYT1, SYT11, SYT4, TAC1, TAF9, TAGLN3, TBCB, TCEA1, TCEAL7, TCF4, TCF7L2, TCP1, TERF2IP, TLCD3B, TMEM35A, TMEM59L, TMSB10, TMSB15A, TOMM7, TOP2A, TPM3, TPM4, TRA2B, TRIM2, TRIR, TRPM3, TSC22D1, TSPAN13, TSPAN7, TSPO, TTC3, TTR, TTYH1, TUBA1A, TUBA1B, TUBB, TUBB2A, TUBB2B, TUBB4B, TXN, TXNL1, UBA1, UBA2, UBC, UBE2C, UBE2E3, UBE2I, UBE2N, UBE2S, UBE2T, UBE2V2, UCHL1, UQCRB, UQCRH, USP11, VAMP2, VBP1, VDAC3, VIM, VPS28, WSB1, YARS1, YBX1, YPEL5, YTHDF2, YWHAB, YWHAE, YWHAG, YWHAQ, YWHAZ, ZFP36L2, ZFYVE16, ZIC1, ZNF428

Column: 41598_2021_91846_MOESM25_ESM.csv--Unnamed_0
Caption: Supplementary Information 25
Genes (157): ACTB, AK1, ALKBH5, ANXA5, APP, ARF4, ATAT1, ATP2B1, BCAM, BCAN, BEX1, BIRC5, CA4, CBX6, CCND2, CD82, CD9, CDC42EP4, CKB, CLDN5, CLU, CNTNAP2, CRABP1, CREB3, CRMP1, CRYAB, CTNNB1, CXCR4, CYCS, DCN, DDX24, DMD, DNAJB11, DPYSL3, EMP3, ENC1, ENO2, EPHX1, EPHX2, EXOSC1, FABP7, FAM107A, FLRT3, FOS, FXYD6, GCHFR, GDPD2, GINS2, GPM6B, GPNMB, GRN, GSN, H2AZ1, H2AZ2, HES1, HEY1, HLA-B, HLA-C, HMGA1, HMGB1, HMGN2, HOPX, HSD17B11, HSPA5, HSPA6, ID3, IFI6, IFITM2, IFT57, IGF1, IGFBP5, IGFBP7, IL11RA, JUN, LIPA, LMO4, LRRN1, LYPD1, MAP2, MARCKS, MASP1, MDK, MT-ATP6, MT-CO1, MT-CO2, MT-CO3, MT-CYB, MT-ND2, MT-ND3, MT-ND4, MT-ND5, NASP, NELL2, NES, NFE2L2, NFIA, NKAIN3, NMU, NNAT, NOVA1, NTRK2, OLFM3, PAX6, PCLAF, PCP4, PEA15, PHLDA1, PLEKHA5, PLS3, PMCH, PODXL2, PSAT1, PTGDS, PTN, PTPRS, PTTG1, RBM47, RRAGC, RRM1, RSRC2, S100B, SAT1, SDCBP, SEC61G, SERPINF1, SESN3, SET, SLIT2, SOX2, SOX4, SPA17, SPINT2, SRA1, ST6GALNAC5, STMN2, SULF2, TKT, TM7SF2, TMEM132A, TNFRSF12A, TRH, TRPM3, TSPO, TTR, TTYH1, TUBA1B, TUBB, TUBB2A, TUBB2B, TUBB4B, TUBB6, UBB, VIM, WLS, WNT2B, ZFP36L1, ZIC2

Column: 41598_2021_91846_MOESM19_ESM.csv--Unnamed_0
Caption: Supplementary Information 19
Genes (32): ARF4, ATF5, CBX6, CHORDC1, CRABP1, DDIT3, DDX39A, DLK1, DNAJB1, DNAJB9, HERPUD1, HSP90AA1, HSPA6, HSPB1, INSIG1, MAB21L1, MT2A, NNAT, NTS, PAX6, PMCH, SELENOS, SERPINH1, SNAP25, SRSF3, TCF7L2, TFAP2B, TRA2B, TTR, UBB, VIM, XBP1

Column: 41598_2021_91846_MOESM12_ESM.csv--Unnamed_0
Caption: Supplementary Information 12
Genes (1016): AAGAB, AAMP, AATF, ABCE1, ABI2, ABRAXAS2, ACO2, ACP1, ACTG1, ACTR10, ADPRS, AIMP1, AIMP2, AIRIM, AK6, AKIRIN1, AKIRIN2, AKR1C3, ALAS1, ALDOA, ALG2, ALG5, ALKBH1, ALKBH3, ANAPC13, ANXA1, ANXA5, APP, APTX, ARF1, ARF4, ARFGAP2, ARFIP2, ARHGDIA, ARL1, ARL14EP, ARL4A, ARMCX1, ARMCX3, ARMCX6, ARPC2, ARPC4, ASCC2, ASF1A, ATF3, ATF4, ATG101, ATG3, ATIC, ATP5MK, ATP5PO, ATP6V0B, ATP6V0D1, ATP6V0E1, ATP6V1E1, ATP6V1F, ATP6V1G1, AUP1, B2M, BAD, BAIAP2, BASP1, BBLN, BCAS2, BCCIP, BET1, BEX2, BIRC5, BLOC1S1, BLVRB, BNIP3, BRIX1, BRMS1, BTG3, BUD23, BUD31, BZW1, C11orf58, C12orf43, C14orf119, C19orf25, C1orf52, C6orf52, C8orf33, CADM1, CADM2, CALM3, CANX, CAP1, CBLL1, CBX3, CCAR1, CCDC137, CCDC25, CCDC43, CCDC59, CCDC86, CCNB2, CCNC, CCNI, CCT2, CCT4, CCT5, CCT6A, CCT7, CCT8, CD63, CDC26, CDC37, CDC42EP1, CDIP1, CDK1, CDK2AP2, CDKN1A, CDKN2AIP, CDO1, CEBPZOS, CENPW, CEP57, CFAP20, CFAP68, CFL2, CGGBP1, CHCHD1, CHCHD3, CHLSN, CHMP1B, CIAO2B, CIB1, CIRBP, CIRSR, CISD2, CLK3, CLPTM1, CLTA, CMTM6, CNBP, CNIH4, CNTNAP2, COA8, COG4, COMMD3, COMMD6, COMMD8, COMMD9, COPB1, COPE, COPS3, COPS4, COPS5, COPS6, COPS8, COPS9, COPZ1, COQ10B, COQ5, COX11, COX17, COX6A1, COX7A2, COX7C, CPE, CRABP1, CRABP2, CRBN, CREM, CRIPT, CRK, CRYAB, CSNK1D, CST3, CSTB, CTNNB1, CTSD, CTSL, CUTC, CWC25, CWC27, CXCL14, CXCR4, CYC1, CYCS, DAD1, DCAF13, DCUN1D5, DCX, DCXR, DDIT3, DDIT4, DDX1, DDX21, DDX27, DDX39A, DDX49, DDX5, DDX50, DDX52, DERL2, DGCR6L, DGUOK, DHRS7, DLST, DMAC2, DMKN, DNAJA1, DNAJA2, DNAJB11, DNAJB2, DNAJB4, DNAJB6, DNAJB9, DNAJC4, DNTTIP2, DOHH, DPF2, DPH3, DPM1, DPYSL2, DTNA, DUSP14, DUT, DYNLL1, EAPP, EBNA1BP2, ECHS1, EEF1A1, EEF1B2, EEF2, EGLN2, EIF1, EIF1B, EIF2A, EIF2B1, EIF2B2, EIF2S1, EIF3D, EIF3G, EIF3I, EIF3J, EIF3L, EIF4A1, EIF4A2, EIF4A3, EIF4H, EIF5, EIF5A, EIF6, ELOC, EMC3, EMC4, EMC6, EMC7, EMC9, EMG1, ENO1, ENY2, ERAL1, ERGIC3, ERVK3-1, ESF1, ETF1, ETFRF1, EVL, EXOSC1, EXOSC4, FABP7, FAM133B, FAM50A, FARSA, FASTKD2, FASTKD4, FBXL15, FBXO28, FDFT1, FGFR1OP2, FKBP4, FNTA, FOLR1, FRG1, FTH1, FTL, FXYD6, FZD3, GABARAPL1, GADD45A, GADD45B, GADD45GIP1, GAP43, GAPDH, GCAT, GET3, GFER, GGNBP2, GHITM, GLO1, GLOD4, GLRX2, GLRX3, GLYR1, GNAI3, GNG2, GNL2, GOLGA7, GORASP2, GOT1, GOT2, GPANK1, GPATCH4, GPM6A, GPN1, GPN2, GPN3, GPNMB, GPX1, GTF2A2, GTF2B, GTF2H1, GTF3C5, GTPBP4, GYG1, H1-2, H2AC25, H2AC6, H2AC8, H2BC15, H2BC5, H3-3A, H3-3B, H4C8, HBP1, HBS1L, HERPUD1, HEXB, HIF1A, HIGD1A, HLA-B, HLA-C, HLA-E, HM13, HMGB1, HMGCL, HMOX1, HNRNPA1, HNRNPA3, HNRNPC, HNRNPH2, HNRNPH3, HNRNPK, HSF1, HSP90AA1, HSPA5, HSPA8, HSPA9, HSPB1, HSPH1, HTR2C, IDH3B, IFITM3, IFRD1, IGFBP7, ILF2, IMMP1L, ISG20L2, ITGB3BP, ITPA, JAGN1, JUN, KARS1, KCTD5, KDELR2, KIF5B, KIF5C, KRT10, LACTB2, LAMTOR1, LAMTOR3, LAMTOR4, LRIF1, LRPAP1, LRRC59, LSG1, LSM1, LSM10, LSM3, LUC7L2, LYAR, LYPLAL1, LYSET, LZIC, M6PR, MAD2L1BP, MAF1, MAP1A, MAP1B, MAP1LC3B, MAPK1IP1L, MAPRE1, MAPT, MARCKS, MARCKSL1, MCFD2, MDH1, MDH2, MDK, MED10, MED19, MESD, MEST, METAP2, METTL23, METTL9, MICOS10, MICU2, MIS12, MITD1, MIX23, MKRN2, MMADHC, MOB4, MOSPD1, MPC1, MPDU1, MPHOSPH10, MRFAP1, MRM2, MRM3, MRPL1, MRPL13, MRPL18, MRPL21, MRPL22, MRPL3, MRPL32, MRPL33, MRPL36, MRPL37, MRPL41, MRPL44, MRPL45, MRPL46, MRPL47, MRPL49, MRPL50, MRPL51, MRPL52, MRPL58, MRPL9, MRPS10, MRPS11, MRPS12, MRPS15, MRPS18A, MRPS18B, MRPS18C, MRPS2, MRPS22, MRPS23, MRPS30, MRPS34, MRPS35, MRPS9, MT-ATP6, MT-CO1, MT-CO2, MT-CO3, MT-CYB, MT-ND1, MT-ND2, MT-ND3, MT-ND4, MT-ND4L, MT-ND5, MT1E, MT1X, MT2A, MTCH1, MTCH2, MTLN, MTX1, MUL1, MYDGF, MYL12A, MYL12B, NAA15, NACA, NAP1L1, NAPA, NARS1, NCAM1, NDUFA12, NDUFA2, NDUFA6, NDUFA8, NDUFA9, NDUFAF1, NDUFAF2, NDUFAF8, NDUFB2, NDUFB3, NDUFB5, NDUFB6, NDUFS7, NDUFV3, NELL2, NEU1, NFIA, NFIB, NFKBIB, NFU1, NGDN, NGLY1, NICOL1, NIFK, NKAP, NKIRAS2, NME4, NMU, NNAT, NOAZFP, NOB1, NOC2L, NOL7, NOP10, NOP56, NOP58, NOPCHAP1, NOSIP, NQO1, NR2F1, NR2F2, NRBP1, NREP, NRN1, NSFL1C, NSG1, NSG2, NTMT1, NUDC, NUDT16L1, NUPR1, NUSAP1, OAZ1, OCIAD1, OCIAD2, ODC1, OS9, OSER1, OSGIN1, OSTC, OSTM1, P4HB, PAFAH1B3, PAIP2, PAK1IP1, PAK3, PAM, PARL, PBDC1, PCSK1N, PDRG1, PEA15, PEF1, PEPD, PES1, PFDN1, PFDN2, PFN1, PHAX, PHB1, PHF1, PHGDH, PHLDA2, PHPT1, PIN1, PINX1, PIP5K1A, PIR, PISD, PITHD1, PLAAT3, PLEKHB2, PLK2, PLPBP, PLRG1, PLS3, PMPCA, PNO1, PNPLA8, PODXL2, POLE4, POLR1C, POLR1F, POLR2C, POLR2G, POLR2H, POLR2J, POLR2K, POLR2L, POMP, PPID, PPIE, PPIL4, PPP1CA, PPP1CB, PPP1R15A, PPP1R2, PPP1R7, PPP2CA, PPP2R2A, PPT1, PQBP1, PRCP, PRDX1, PREB, PRELID1, PRKAB1, PRKAG1, PRKAR1A, PRKRA, PRMT2, PRMT5, PRPF19, PRPF38B, PRPF4, PRPF40A, PRPF6, PSMA1, PSMA3, PSMA4, PSMA5, PSMA7, PSMB1, PSMB2, PSMB3, PSMB4, PSMB6, PSMB7, PSMC1, PSMC2, PSMC4, PSMC5, PSMC6, PSMD1, PSMD12, PSMD13, PSMD14, PSMD4, PSMD6, PSMD7, PSMD8, PSME1, PSMF1, PTGES3, PTN, PTP4A1, PTS, PTTG1IP, PUF60, PYURF, QDPR, RAB10, RAB14, RAB18, RAB3A, RAB5A, RAB5C, RAB5IF, RAB8A, RAB9A, RACK1, RAD23A, RAE1, RAMAC, RAN, RARS1, RASSF1, RBM17, RBM22, RBM39, RBM42, RCHY1, RELA, RER1, REXO2, REXO4, RHBDD2, RHOC, RIOK1, RIOK2, RIT1, RMDN3, RMND1, RNF114, RNF181, RNF185, RNF40, RNF7, RNH1, RP9, RPA2, RPF1, RPF2, RPL10, RPL10A, RPL11, RPL13, RPL13A, RPL14, RPL15, RPL17, RPL18, RPL18A, RPL21, RPL22, RPL22L1, RPL23, RPL23A, RPL24, RPL26, RPL26L1, RPL27, RPL27A, RPL28, RPL29, RPL3, RPL30, RPL31, RPL32, RPL34, RPL35, RPL35A, RPL36A, RPL36AL, RPL37, RPL37A, RPL38, RPL39, RPL4, RPL41, RPL5, RPL6, RPL7, RPL7A, RPL8, RPL9, RPLP2, RPP25, RPP30, RPS10, RPS11, RPS12, RPS14, RPS15A, RPS16, RPS17, RPS18, RPS19, RPS19BP1, RPS2, RPS20, RPS21, RPS23, RPS24, RPS25, RPS27, RPS27A, RPS27L, RPS29, RPS3, RPS3A, RPS4X, RPS5, RPS6, RPS7, RPS8, RPSA, RRAGC, RRN3, RSL1D1, RSRC2, RTF2, RTN1, RUNX1T1, RXRB, S100A10, S100A6, SAP18, SAP30BP, SAR1A, SARNP, SART1, SBDS, SCFD1, SCNM1, SDAD1, SDCBP, SDHAF2, SDHB, SDHD, SDSL, SEC11C, SEC13, SEC23B, SEC61B, SEC61G, SEC62, SELENOK, SELENOS, SELENOW, SERP1, SERPINB8, SERPINF1, SERPING1, SERTAD1, SEZ6L2, SF1, SF3A3, SF3B4, SF3B5, SF3B6, SGTA, SH3BGR, SH3BGRL, SHISA5, SIRT6, SLBP, SLC25A38, SLC25A4, SLC25A6, SLC35B1, SLC39A1, SLC3A2, SLC4A1AP, SLC7A6OS, SLIRP, SLU7, SMARCA4, SNAPC1, SNRNP40, SNRPA1, SNRPB2, SNRPC, SNRPF, SNW1, SNX2, SNX3, SON, SOX11, SOX4, SPARC, SPARCL1, SPCS2, SPHK1, SPINT2, SPNS1, SQSTM1, SRA1, SREK1, SRP54, SRP68, SRPRB, SRSF11, SRSF8, SSB, SSBP1, SSR3, STAMBP, STIP1, STMN1, STMN2, STOML2, STRAP, STX3, SUCLA2, SUPT4H1, SURF2, SURF4, SYF2, SYT1, TAF12, TAF1D, TAF7, TAF9, TAGLN3, TARDBP, TATDN1, TAX1BP1, TBCC, TCEAL7, TCEAL9, TCF4, TCF7L2, TCP1, TDG, TEX30, TFE3, THUMPD1, TIMCC, TIMM13, TIMM17A, TIMM22, TIMM44, TIMM50, TIMMDC1, TM7SF2, TMBIM6, TMED2, TMEM126A, TMEM126B, TMEM128, TMEM222, TMEM242, TMEM38B, TMEM59, TMEM69, TMEM87A, TMSB15A, TMSB4X, TMX2, TNFRSF12A, TOLLIP, TOMM22, TOMM34, TOP1, TOP2A, TPBG, TPD52L2, TPM3, TPT1, TRA2A, TRA2B, TRAM1, TRAPPC2L, TRAPPC4, TRIAP1, TRMT1, TRMT112, TSC22D1, TSC22D3, TSG101, TSLIG1, TSN, TSPAN7, TSPYL2, TSR2, TSSC4, TTC1, TTC3, TTC9C, TTR, TUBB, TUBB2A, TUBB2B, TUFM, TXN, TXNDC9, TXNL4B, TXNRD1, UBAP1, UBC, UBE2A, UBE2B, UBE2C, UBE2D2, UBE2D3, UBE2E3, UBE2L3, UCK1, UFD1, UMPS, UPP1, UQCC2, UQCC4, UQCC6, UQCR10, UQCRC2, UQCRQ, URM1, UROD, USP39, UTP11, VAPA, VCP, VDAC2, VPS25, VPS26A, VPS29, VPS35, WBP2, WBP4, WDR18, WDR45B, WDR54, WDR74, WDR83OS, XBP1, YIF1A, YKT6, YPEL5, YTHDC1, YTHDF2, YWHAE, ZBED5, ZC3H15, ZC3HC1, ZCCHC10, ZFAND2A, ZFAND6, ZFPL1, ZIC2, ZMAT5, ZNF428, ZNF593, ZNF622, ZNHIT3, ZPR1

Column: 41598_2021_91846_MOESM9_ESM.csv--Unnamed_0
Caption: Supplementary Information 9
Genes (221): ABHD6, ACAT2, ACOT7, AK6, ANGPTL4, ANXA1, ASNS, ATAT1, ATP11C, ATP1A2, ATP1A3, BIRC5, BLVRB, BMP7, BSG, BTG1, C1QTNF6, CADM2, CCNB1, CCNI, CD24, CD63, CD99, CDC20, CDH6, CDK1, CDKN2D, CDO1, CENPF, CENPW, CKS2, CLDN5, CLU, CNTNAP2, COL18A1, CRABP1, CRABP2, CRMP1, CST3, CSTB, CYSTM1, DAAM1, DCX, DNASE2, ECH1, ECHS1, EIF4EBP1, ELAVL3, ELAVL4, EMC2, EMX2, EPCIP, EPHX1, FABP7, FAM89A, FDFT1, FEZ1, FKBP10, FYB2, GADD45A, GAP43, GCNT1, GCSH, GDAP1L1, GDI1, GJA1, GNG3, GOLM1, GPNMB, GRSF1, GSTK1, GSTP1, GULP1, H2AZ1, H4C3, HERPUD1, HES1, HES6, HMGA1, HMGB2, HMGCS1, HMGN3, HSP90AA1, IDI1, IFI27L1, IFITM2, IFITM3, IFT57, IGFBP7, INA, ITM2B, JPT1, JUN, KIF5C, KLC1, KLHDC8B, KPNA2, LAMB1, LAMTOR4, LGALS3BP, LGI1, LMX1A, LRP10, LRPAP1, LY6H, MAF, MAPT, MASP1, MCUB, MEST, MFAP2, MGST1, MLLT11, MRPS6, MSMO1, MT2A, NCAM1, NDUFA1, NDUFA11, NDUFA13, NDUFB1, NEFM, NMB, NNAT, NPC2, NQO1, NR2F1, NR4A2, NREP, NSD3, NSG1, NSG2, NUSAP1, OLFM3, OTX2, PALLD, PAX6, PDLIM5, PDLIM7, PERP, PFDN2, PGM2L1, PKM, PLK2, PLS3, PLTP, PNPLA4, PPA1, PPA2, PPP1R15A, PPP2R2B, PRDX3, PRPS1, PRTG, PSME1, PTGDS, PTMA, PTN, RAB3A, RBFOX2, RBM47, RBP1, RHOC, RIDA, RNF145, ROMO1, RSPO1, RSPO2, RSPO3, RTN1, RTN4, RUNX1T1, S100B, SCG3, SERINC5, SFRP2, SMIM30, SMS, SNAP25, SOX11, SOX4, SPARC, SPARCL1, STMN1, STMN2, STMN4, TAGLN3, TCEAL7, TCF7L2, TCP1, TGIF1, TKT, TLCD3B, TM7SF2, TMEM205, TMEM35A, TMSB10, TMSB15A, TNFRSF1A, TOP2A, TPBG, TPST2, TRIM67, TRPM3, TSC22D1, TTR, TTYH1, TUBA1A, TUBB2A, TUBB2B, TXNDC17, UBE2C, UBXN4, UQCC2, UQCR11, VIM, WSB1, YARS1, ZFYVE16, ZIC1, ZNF503

Column: 41598_2021_91846_MOESM3_ESM.csv--Unnamed_0
Caption: Supplementary Information 3
Genes (476): AAK1, ACAA2, ACADVL, ACAT2, ACOT7, ACTL6B, AHCY, AKAP9, AKR7A2, ALDH7A1, ALDH9A1, ANK3, ANKRD12, ANXA1, ANXA5, ANXA6, AP1S1, AP1S2, APBB1, APLP1, APRT, ARG2, ARID4A, ARK2C, ARPC5, ATAT1, ATCAY, ATP1A3, ATP1B1, ATP6V0B, ATP6V0E1, ATP6V1G2, ATP6V1H, ATRAID, ATRX, AUTS2, B2M, BASP1, BEX1, BEX4, BEX5, BIRC5, BLCAP, BLVRB, BMERB1, BRD3, BSDC1, BSG, BTG3, BZW2, CA2, CADM2, CADM3, CALM1, CALM2, CALM3, CALR, CALU, CAMKV, CAMLG, CCDC112, CCDC184, CCNB1, CCNB2, CCND1, CCNI, CD200, CD24, CD63, CD9, CD99, CDC20, CDC42, CDK1, CDK4, CDK5R1, CDKN2D, CDO1, CELF1, CELF3, CELF4, CELF5, CENPF, CENPW, CEP170, CHGB, CIB1, CIMAP3, CKS1B, CLASP2, CLIC1, CLU, CMTM6, CNRIP1, CRABP2, CRMP1, CRYAB, CSNK1E, CSRNP3, CST3, CTNNAL1, CTSD, CXADR, CXCL14, CXCR4, CYSTM1, DAAM1, DACH2, DCTN3, DCX, DDOST, DDX24, DHX36, DLGAP4, DLL3, DNAJA1, DNAJB6, DNPH1, DPYSL2, DPYSL3, DSTN, DTD1, DUSP26, DYNC1LI2, DYNLRB1, EEF1A1, EEF1B2, EEF1D, EIF1B, EIF3E, EIF4G2, ELAVL3, ELAVL4, ELOVL4, EMP3, ENC1, ENO1, ENO2, EVL, EZR, FAM241B, FDFT1, FDPS, FEZ1, FGF13, FKBP10, FNBP1L, FOLR1, FSTL1, FTL, FXYD6, GABARAPL2, GAP43, GCSH, GDAP1L1, GDI1, GLO1, GNAO1, GNG2, GNG3, GNG5, GPC2, GPC4, GPM6A, GPM6B, GRB2, GRIA2, GRIA4, GRN, GSN, GSTA4, GSTP1, HADHA, HADHB, HES1, HLA-C, HMGB2, HMGCS1, HMGN2, HMGN3, HSP90AA1, HSP90B1, HSPA5, HSPB1, HTR2C, ID1, ID2, ID3, IDI1, IFI6, IFITM2, IFITM3, IGFBP7, INA, IP6K2, ISYNA1, ITFG1, ITM2B, JAM2, JPH4, JPT1, JUN, KIDINS220, KIF3A, KIF5C, KIFAP3, KLC1, KLF7, KLHDC8B, KMT2E, KRT18, LAMP2, LAPTM4A, LGALS3BP, LHX9, LRP10, LUC7L3, MAP1B, MAP2, MAP4, MAPK8, MAPRE3, MAPT, MARCKSL1, MASP1, MATCAP1, MDK, MEAF6, MESD, MFAP2, MFGE8, MGST1, MKRN1, MLLT11, MORF4L2, MRPS6, MSMO1, MT-ATP6, MT-CO1, MT-CO2, MT-CO3, MT-CYB, MT-ND1, MT-ND2, MT-ND3, MT-ND4, MT2A, MYCBP2, MYL12A, NAP1L3, NAPB, NAXE, NBDY, NCAM1, NCOR1, NDUFA5, NEDD4L, NEFL, NEFM, NEUROD6, NFASC, NFE2L2, NFIA, NME4, NOVA1, NPC2, NPM1, NQO1, NR2F1, NREP, NRXN1, NSD3, NSG1, NSG2, NTRK2, NUDT3, NUSAP1, OLA1, OLFM1, OSTC, PAFAH1B3, PAK3, PAK5, PBXIP1, PCLAF, PCLO, PCP4, PCSK1N, PCSK7, PDIA3, PDIA4, PDIA6, PDLIM7, PEG10, PFDN2, PGM2L1, PGRMC1, PHGDH, PJA1, PKIA, PKM, PLPPR2, PLS3, PLTP, PODXL2, PON2, POU2F2, PPA1, PPM1K, PPP2R5B, PRCP, PRDX1, PRDX4, PRDX6, PRMT2, PSAT1, PTGDS, PTN, PTTG1, RAB13, RAB33A, RAB3A, RAB6A, RAC3, RBFOX2, RBP1, RCN1, REEP1, RFK, RGS17, RHOA, RHOC, RNF11, RPAIN, RPL12, RPL17, RPL36, RPL37, RPL41, RPLP1, RPS10, RPS14, RPS20, RPS27L, RPS28, RPS3, RPS6, RPS7, RSPO2, RTN1, RTN3, RTN4, RUFY3, RUNDC3A, RUNDC3B, RUNX1T1, S100A13, SARAF, SBK1, SCG2, SCG3, SCN3B, SDC2, SEC11A, SEC11C, SELENOP, SERF2, SERINC1, SERPINF1, SERPINH1, SEZ6L2, SFRP2, SH3BP5, SLC38A1, SMAP2, SMC4, SNAP25, SNCA, SNRPN, SOBP, SOX11, SOX2, SOX4, SPARC, SPARCL1, SPTAN1, SQLE, SQSTM1, SRGAP1, STMN1, STMN2, STMN3, STMN4, STX12, STX1A, STXBP1, SULF1, SUMO2, SV2A, SVBP, SYP, SYPL1, SYT1, SYT13, SYT4, SYT5, TAC1, TAGLN3, TAOK3, TBCB, TCEAL4, TCEAL7, TCF7L2, TERF2IP, TGIF1, THRA, TIPRL, TLCD3B, TM2D3, TMEM123, TMEM132A, TMEM179B, TMEM205, TMEM35A, TMEM59L, TMEM98, TMSB10, TMSB15A, TNFRSF12A, TNRC6B, TNRC6C, TOP2A, TP53I13, TPBG, TPM1, TRIM2, TRPM3, TSC22D1, TSC22D3, TSPAN13, TSPAN6, TSPAN7, TSPO, TTC3, TTC9B, TTR, TTYH1, TUBA1A, TUBA1B, TUBB, TUBB2A, TUBB2B, TUBB4B, TUBB6, UBE2B, UBE2C, UBE2E3, UCHL1, USP11, VAMP2, VBP1, VDAC3, VIM, WSB1, YWHAB, YWHAG, YWHAH, YWHAQ, YWHAZ, ZC2HC1A, ZCCHC12, ZFHX3, ZFP36L1, ZNF428, ZNF821, ZNF91
